Paper: PMC6609318
Gene lists read by software from the paper's tables and supplementary files (Rummagene). Names were converted to human gene symbols, whatever the organism studied; row order is not kept.

Column: or-42-02-0629.nxml--Gene
Caption: were identified in macrophages co-cultured with MDA-MB-231 and T47D cells, respectively (Tables III and **IV**)  Altered AS events in macrophages co-cultured with T47D cellsIL6CKBSUCOSEP3ANKRD49IQSEC2SP110ANXA2DCTDMGAC17orf76-AS1KIAA0226L, PPP1R2P4HNRNPCEXOC7ARIH2RPS15A, RP11-1035H13.3RP11-691N7.6, CTNND1UGP2SLC41A2NHLRC3ST7LRABGAP1LWASH4PZCCHC6USP8NUBP2TMEM19HNRNPH1SBF1BCL2L13YWHAZTCOF1CHTOPGIT2PCM1SIGLEC11, NUP62ANKRD12, RP11-21J18.1AC092755.4, BNIP2CNN2NSUN4SRPK2ITGAMOSBPL3PXNDFFAMAPK7SLC11A2MPZL1ABI1NT5C2ILKSRRTMFSD10ACTR6NCOR1TXNRD1LILRA2, LILRB1RPL17, RPL17-C18orf32MSRB1WARSIRF7RREB1DCAF6SRSF7MLL3FBXO38NT5C3NCOR2SRSF6C10orf2DYRK1BANKZF1CAMTA2MRRFSETMARRP11-315D16.2FOPNLAAMDCTCTN1MON1ATMBIM6TM2D1CHD8SLA
Genes (72): AAMDC, ABI1, ACTR6, ANKRD49, ANKZF1, ANXA2, ARIH2, BCL2L13, CAMTA2, CEP20, CHD8, CHTOP, CKB, CNN2, DCAF6, DCTD, DFFA, DYRK1B, EXOC7, FAABTP, FBXO38, GIT2, HNRNPC, HNRNPH1, IL6, ILK, IQSEC2, IRF7, ITGAM, KMT2C, MAPK7, MGA, MON1A, MPZL1, MRRF, MSRB1, NCOR1, NCOR2, NHLRC3, NSUN4, NT5C2, NT5C3A, NUBP2, OSBPL3, PCM1, PXN, RABGAP1L, RREB1, SBF1, SEPTIN3, SETMAR, SLA, SLC11A2, SLC41A2, SLC75A1, SP110, SRPK2, SRRT, SRSF6, SRSF7, ST7L, SUCO, TCOF1, TCTN1, TM2D1, TMBIM6, TUT7, TXNRD1, UGP2, USP8, WARS1, YWHAZ
